Source: Rummagene, which extracts columns of genes from supplementary tables. Genes are given as human symbols even where the study used another organism, and not in the table's order.

Genes (5): BAG6 C6orf47 CLIC1 GPANK1 PRB3
Column: pone.0193647.s001.xlsx-Sheet1-rep
Caption: Sediment grain size data.Mud, sand, and gravel size fraction data for grab samples collected near Qikiqtarjuaq, NU.(XLSX)  Click here for additional data file

Paper: PMC5831638
